Paper: PMC3652232
Source: Rummagene, which extracts columns of genes from supplementary tables. Genes are given as human symbols even where the study used another organism, and not in the table's order.

Column: v1.xml-Table_1-Gene
Genes (9): MARCO, ARG1, S100A9, TIMP1, S100A8, CCL5, CXCL13, GAPDH, IGF1
